Paper: PMC12574123
Source: Rummagene, which extracts columns of genes from supplementary tables. Genes are given as human symbols even where the study used another organism, and not in the table's order.

Column: 12885_2025_14900_MOESM3_ESM.pdf-2-14_3_3_protein_β_α
Genes (17): ANGPTL6 AQP1 BSG C3 CA9 CETP COX5B CP DKK4 DPEP1 FABP4 LCN2 MME MMP9 PKHD1L1 PODXL SEZ6L2

Column: 12885_2025_14900_MOESM3_ESM.pdf-4-300_DMRs
Genes (9): APC CDH1 CDKN2A GSTP1 MGMT RASSF1 TCF21 TIMP3 VHL
